Paper: PMC10734728
Source: Rummagene, which extracts columns of genes from supplementary tables. Genes are given as human symbols even where the study used another organism, and not in the table's order.

Column: turkjchem-45-6-1988.nxml--Unnamed_1
Caption: The removal efficiencies of TAAILs with 0.02, 0.04, and 0.1 MO/TAAIL molar ratios (**Table 1**)S1–S5S6–S23S24S25S26S27S28
Genes (5): RPS28, RPS24, RPS25, RPS26, RPS27
